Gene lists read by software from the paper's tables and supplementary files (Rummagene). Names were converted to human gene symbols, whatever the organism studied; row order is not kept.

Genes (129): ACTBL2, ADAMTS4, ADGRE2, ADGRG3, AK5, APOBEC3A, AQP9, AREG, ASGR2, BCL2L15, BNIP5, C16orf96, C4BPA, CASP5, CATSPERB, CD300E, CEACAM4, CEACAM5, CFB, CGA, CHI3L2, CHRDL2, CHRNA9, CLEC4D, CLEC4E, CLEC5A, COL22A1, CPB1, CRISP3, CSF3, CTSG, CXCL1, CXCL2, CXCL3, CXCL5, CXCL6, CXCL8, CXCR1, CXCR2, DMRTC1B, EGR4, EREG, FCAR, FCGR3B, FCN1, FGB, FGL1, FOLR3, FPR1, FPR2, FSTL4, GABRA2, GCNT3, GGTLC2, GLRA2, GPX5, GSDMC, H2BC14, HOXA7, HP, IL19, IL1R2, IL24, IL36RN, IL6, KCNE1, KCNJ1, KCNQ2, KLK12, KRT13, KRT81, KRTAP3-1, LBP, LILRA5, LIPN, LY6D, LYVE1, MCEMP1, MMP1, MT1A, MT1H, MUC3A, MUC4, MUC5B, NNMT, OLFM4, PCDHA7, PDZK1IP1, PGC, PI3, PLXNA4, PROK2, PTX3, RARRES1, RELN, RETN, RHCG, RNASE2, RSPO1, S100A12, S100A8, S100A9, S100P, SCN1A, SERPINA1, SERPINA3, SERPINB4, SERPINB7, SIRPB1, SIRPB2, SLC11A1, SLC17A4, SLC26A4, SLC28A3, SLC6A17, SOCS3, SPACA4, SPINK1, SPOCD1, SYT6, TBC1D3F, TCN1, TDO2, TECTB, TMEM191B, TMPRSS11A, TMPRSS4, TREM1, ZNF648
Column: 13550_2026_1471_MOESM1_ESM.docx-0-

Paper: PMC13612772
